Paper: PMC6221173
Gene lists read by software from the paper's tables and supplementary files (Rummagene). Names were converted to human gene symbols, whatever the organism studied; row order is not kept.

Column: WRNA-9-na.nxml--Protein
Caption: least two enzymes that have the potential to introduce m6A in mRNA, the heterodimer METTL3/METTL**1**  A summary of the known features of m6A protein factors, their molecular function, cellular localization, and a brief description of the m6A‐mediated role or activity of the mammalian m6A writers, erasers, and readersMETTL3MFTTL14WTAPVIRMA/KIAA1429RBM15/15BHAKAIZC3H13METTL16FTOALKBH5YTHDF1YTHDF2YTHDF3YTHDC1YTHDC2HNRNPCHNRNPGHNRNPA2B1elF3
Genes (15): YTHDC1 YTHDF1 ALKBH5 RBMX HNRNPC CBLL1 YTHDC2 HNRNPA2B1 YTHDF2 METTL3 ZC3H13 WTAP FTO YTHDF3 METTL16
